Paper: PMC3605882
Source: Rummagene, which extracts columns of genes from supplementary tables. Genes are given as human symbols even where the study used another organism, and not in the table's order.

Column: v1.xml-TABLE_I-Genes
Genes (29): ADHFE1 ARFGEF1 BHLHE22 COPS5 CPA6 CRH CSPP1 CYP7B1 DNAJC5B EYA1 GGH LACTB2 MCMDC2 MTFR1 MYBL1 NCOA2 PDE7A PRDM14 PREX2 RRS1 SGK3 SLCO5A1 SULF1 TRAM1 TRIM55 TTPA VCPIP1 VXN YTHDF3
